Paper: PMC12700543
Source: Rummagene, which extracts columns of genes from supplementary tables. Genes are given as human symbols even where the study used another organism, and not in the table's order.

Column: jci-135-193945-s022.xlsx-Fig_6A-Unnamed_0
Genes (10): B3GAT1, CD27, CD28, FCGR3A, FCGR3B, IFNG, IL17A, IL7R, KLRC1, KLRK1
